Paper: PMC4051377
Gene lists read by software from the paper's tables and supplementary files (Rummagene). Names were converted to human gene symbols, whatever the organism studied; row order is not kept.

Column: psp201411x10.xls-Sig_factors_FDR_0_05-Gene_name
Caption: Click here for additional data file
Genes (21): BCL2, CRYAB, IRS2, TUBB1, HIF1A, CRK, IRS1, FBXO25, CUL3, PRKN, PPP2CA, PPP1CA, PSMC2, PPP1CC, INPPL1, TUBA1A, SMN1, CDK1, CDKN1A, TUBA1B, TUBB3

Column: psp201411x7.xls-STable_2_Sig_intm_all-Symbol
Caption: Click here for additional data file
Genes (228): TERF2, SMARCAD1, TP53, ATP6V1E1, H3-3A, MTA2, IKBKG, VHL, GSTK1, PSTPIP1, WDR45B, MAP3K1, H3C6, NPHP1, UNC119, AMFR, BRAP, TUBA4B, ITPR1, CRK, UBXN7, XPC, RANBP2, HSPA5, CBLB, VPS4B, LRRK2, ZRANB2, SOCS1, AIRE, SMARCC1, CBL, RB1, BCL10, TRAF1, CASP2, ERRFI1, COPS5, CSNK2A2, RAC1, PPP1R15A, IK, UBE2M, MAPK14, BRCA1, FAF1, SBDS, PRKCQ, RING1, MAP3K7, SORBS2, EIF5A, CRYZ, STARD13, ZAP70, CDK1, SH3KBP1, PSMC4, UBE2A, PINK1, SH3GL2, TRIM27, EEF2, INPPL1, S1PR1, MAPK8, CDT1, ZNRD2, UFC1, PARP1, FLNC, CASP8, ASCL2, PCLAF, RBM14, UCHL5, PSMC2, DDB1, SUMO1, FKBP8, NOTCH1, SUMO4, ISG15, TNPO1, PPM1B, TNIP2, PCNA, VDR, COPS6, IKBKE, TXNDC17, PSMD4, NFKBIA, USF1, NEDD4L, VAV1, BLM, SNRNP200, GABRG2, PLS3, IGBP1, FBXW7, CRP, EIF2AK2, CHEK1, PIN1, RFC1, CDKN2A, RNF139, UBASH3B, PSMA5, PPP2CA, PSMA4, SF3B3, HCK, DFFB, SUMO2, UPF3B, TRADD, KEAP1, HTT, FBL, INSIG1, ARHGAP32, ERLIN2, PRKCI, PPIB, BTRC, CUL2, CSNK2A1, S100A9, TNFAIP3, ADORA1, ADSL, ZFYVE19, SDC3, NCK1, VAV2, PSMA7, LYN, UBE2K, TRIM21, GET3, MATK, LGALS3, CRKL, TNFRSF1A, NCK2, USP4, HNRNPR, CD3E, PDCD6IP, STAP2, SSBP1, HNRNPD, JAK2, YWHAE, DCUN1D1, LAMP2, SIRT2, PLK1, TMEM177, NEDD8, JAK1, HUWE1, PML, UBE2C, EPHB2, BMI1, TUBA1C, IRAK1, UNK, SMC3, NDUFV1, TAB1, CD38, GNA13, PTPN11, PRKCB, ECPAS, SFPQ, NCSTN, RIPK1, ZFYVE21, CSNK2B, CUL4B, NR4A1, PGAM1, MYC, SETMAR, SMARCE1, TOPBP1, STAT1, TUBB2A, GOT1, ENO2, CUL5, STAT6, SNRPE, NME2, RAD9A, HSPA1A, TNFRSF1B, EEF1A1, TP73, CDC5L, CDH1, PSEN1, ZMYM2, UBE2B, PRKN, TRAF2, SOD1, WDR1, ATM, SNW1, CRYAB, MAPT, IRF8, SYK, MAP3K14, TUBB4B, SMARCA2, DCN, SMARCD2, CNTN2, CTCF, NCAM1

Column: psp201411x8.xls-Stable_3_Disease_GWAS-Symbol
Caption: Click here for additional data file
Genes (97): KIF1B, SPTLC1, AURKA, PPARD, PLP1, WASHC5, TRPV4, NEFL, LMNA, CCT5, KIF1A, EPHA5, ERCC1, TAC1, PDYN, SNAP29, IGF1R, PRPS1, TYMP, RHOBTB2, VEGFA, SPTLC2, MANBA, MKI67, MTMR2, ABCC1, DNMT1, ELP1, RETREG1, EGR2, PON1, LIMK2, TDP1, NTRK1, SEPTIN9, HSPB8, HSPB3, CASP9, RAB7A, SLC12A6, AARS1, SPAST, DES, FARS2, GSN, XKR4, DPYD, IL1RN, LRSAM1, SOD2, MPV17, EPO, TUBB2A, SH3TC2, MED25, FIG4, ATXN1, MFN2, WNK1, DYNC1H1, CPT1C, ABHD12, MBL2, OPA1, EPHA4, FLNA, FZD3, POLG, POLG2, GLI1, ALOX12, ERCC4, LDB3, FGD4, SLC25A4, MYO5A, EPHA6, ATL1, ACYP2, PMP22, PRX, RFX2, GAN, GDAP1, MPZ, HSPB1, NDRG1, ATXN3, ERCC3, SBF2, MYOT, GJB1, LITAF, SOX8, MT-ATP6, NGF, BSCL2
